Paper: PMC10644034
Gene lists read by software from the paper's tables and supplementary files (Rummagene). Names were converted to human gene symbols, whatever the organism studied; row order is not kept.

Column: Table_2.xlsx-Sheet1-Supplementary_Table_2_The_genes_in_the_brown_and_blue_modules
Caption: 408 genes in the brown module and 430 genes in the blue module ( **Supplementary Table S2**)  Click here for additional data file
Genes (782): ABCG4 ACAN ACAP1 ACP5 ACRV1 ACSL6 ACTL7A ACVR2B ADA2 ADAM11 ADAM19 ADAM21 ADAMDEC1 ADAMTS12 ADAMTS7 ADGRE2 ADORA3 ADRA2B ADTRP AFF1 AGAP2 AHSP AIF1 AIPL1 ALAS2 ALOX5 ALOX5AP ALS2CL AMHR2 AMPD3 ANXA6 AOAH AP1S2 APOBEC3C APOBEC3G APOC1 APOE APOL3 APOL5 APOL6 AQP9 ARHGAP25 ARHGDIB ARHGEF38 ARHGEF6 ARID5A ARRB2 ART1 ATF7 ATP6V1B2 AXL BCL11B BCL2 BCL2A1 BIN2 BMP10 BMP8B BTK BTN1A1 BTN2A2 BTN3A1 BTN3A2 BTN3A3 C1QA C1QB C1QL1 C1orf105 C1orf54 C3AR1 C5AR1 CA1 CA7 CABP5 CACNA1F CACNG3 CALHM2 CAMKV CAPG CARD10 CARD8 CASP10 CASQ1 CATSPERZ CCDC177 CCDC40 CCDC69 CCKBR CCL1 CCL13 CCL18 CCL19 CCL2 CCL21 CCL23 CCL4 CCL5 CCL8 CCNK CCR1 CCR2 CCR5 CCR7 CCR9 CCRL2 CD14 CD163 CD180 CD1D CD2 CD209 CD247 CD33 CD37 CD3D CD3E CD3G CD4 CD40 CD44 CD48 CD52 CD53 CD69 CD7 CD72 CD74 CD83 CD84 CD86 CD8A CD96 CDH20 CDKL5 CEND1 CER1 CETN1 CFAP74 CFHR5 CHIT1 CHRNA6 CHRNB3 CHST11 CHST4 CLEC10A CLEC2B CLEC4A CLEC4M CLEC5A CLEC7A CMKLR1 CNR2 COL11A2 COL9A1 CORO1A COTL1 CPA2 CPNE6 CPNE7 CPVL CRACDL CRTAM CRYBB1 CRYBB3 CSF1R CSF2RA CSF2RB CSH1 CSN2 CSRP3 CST7 CSTA CTAGE1 CTLA4 CTRC CTRL CTSB CTSS CTXND1 CXCL10 CXCL11 CXCL13 CXCL9 CXCR4 CXCR6 CYBB CYLC2 CYP11B1 CYP27A1 CYP2A6 CYP2A7 CYP2U1 CYP4A11 CYTH4 CYTIP DCX DEFA4 DENND1C DENND6B DIPK2B DLGAP2 DLX4 DMC1 DNAH2 DOCK10 DOCK2 DOK2 DOT1L DPEP2 DRD5 DSE DYRK1A EBI3 EDAR ELOVL5 ELSPBP1 EMP3 ENPP2 ENTPD1 EPB41L2 EPB42 EPHA5 EPX EVI2A EVI2B EVI5 EVL F13A1 FASLG FCER1G FCGR2A FCGR2B FCGR2C FCGR3B FCMR FCN1 FCN2 FGF4 FGL2 FGR FICD FKBP6 FLI1 FLT3LG FMNL1 FNBP1 FOLR2 FOXL1 FOXN1 FPR1 FPR3 FRAS1 FSHR FXYD5 FYB1 FYN GABRR1 GABRR2 GAL3ST4 GALNT8 GAST GBP1 GBP2 GDF9 GDPD2 GFI1 GH1 GHSR GIMAP4 GIMAP6 GJB4 GLIPR1 GLRA1 GLYAT GMFG GNAZ GNLY GP1BA GPATCH4 GPNMB GPR132 GPR171 GPR18 GPR183 GPR27 GPR31 GPR37L1 GPR52 GPR65 GPSM3 GRIN2B GRM6 GSG1 GTPBP1 GUCA1A GYPB GYPC GZMA GZMB GZMH GZMK H3C6 H4C4 HAO2 HAP1 HBQ1 HCK HCLS1 HCRT HECW1 HIPK2 HK3 HLA-B HLA-DMA HLA-DMB HLA-DOB HLA-DPA1 HLA-DPB1 HLA-DRA HLA-F HLA-G HOXD12 HPCAL4 HRH4 HSD11B1 HSF2BP HTR4 HUNK ICOS IDO1 IFFO1 IFI16 IFI35 IFNA14 IFNA16 IFNA4 IFNA5 IFNA7 IFNG IGFLR1 IGSF6 IKZF1 IKZF4 IL10RA IL15 IL15RA IL16 IL1B IL1RAPL2 IL21 IL21R IL22 IL2RA IL2RG IL32 IL7R IL9R INPP5D INSRR IRAG2 IRF1 IRF4 IRF5 IRF8 IRF9 ITGAL ITGAM ITGAX ITGB2 ITGB7 ITK ITM2A ITPK1 JPH2 KANSL3 KCNA1 KCNA10 KCNAB2 KCNB2 KCNIP1 KCNJ14 KCNJ3 KCNMB2 KCNS1 KIF5A KIR2DS1 KLF1 KLK1 KLRB1 KLRD1 KMO KRT1 KRT2 KRT33A KRT38 LAG3 LAIR1 LAP3 LAPTM5 LAT LAT2 LBX1 LCK LCP1 LCP2 LDHAL6B LGALS14 LGALS2 LGALS9 LHFPL2 LHX3 LHX5 LILRA2 LILRA5 LILRA6 LILRB1 LILRB2 LILRB3 LILRB4 LIMD2 LIPA LIPE LMO2 LMX1B LPXN LRTM1 LSP1 LST1 LTB LY6G6C LY86 LY96 LYZ MAB21L2 MAF MAFB MAN2B1 MAP3K10 MAP4K1 MARCO MATK MAU2 MBD2 MCUB MED31 MFSD1 MICAL1 MLANA MLN MMP16 MMP27 MMP9 MNDA MOBP MOS MPP1 MPP2 MPP3 MRC1 MRTFA MS4A1 MS4A4A MS4A6A MSR1 MTSS1 MUSK MYO15A MYO1F MYO5A MYO7B NAA11 NCAN NCF1 NCF2 NCF4 NCKAP1L NCOR2 NCR2 NELL2 NEURL1 NEUROD2 NEUROD4 NHLH2 NKG7 NKX3-1 NOCT NOD2 NOS1 NPAP1 NPFFR1 NPL NPY2R NPY5R NR1H3 NR2E3 NRL NTN1 NTNG1 NTRK3 NXPE4 NXPH3 OLIG2 OLR1 OPN1SW OR10C1 OR10H3 OR12D2 OR1A1 OR1D2 OR2B2 OR2C1 OR2F2 OR2H2 OR3A1 OR3A2 OR7A5 OR7C2 P2RX2 P2RX5 P2RY10 P2RY13 P2RY4 PACC1 PAPPA2 PCDH11X PCDHA2 PCDHB1 PCDHGA1 PCDHGA9 PCDHGB5 PCSK6 PDCD1 PDCD1LG2 PDE11A PDE1C PDE4B PDPR PECAM1 PGK2 PGLYRP4 PIK3CD PIK3CG PIK3R5 PILRA PIP4K2A PITX3 PIWIL2 PLA2G2D PLA2G2F PLA2G4C PLA2G7 PLAAT4 PLEK PLEKHO1 POU4F2 PPP1R16B PPP1R2C PPY PRCP PRDM5 PRDM8 PRF1 PRKCB PRKG2 PRLH PRODH2 PROZ PRR14L PSG6 PSG9 PSMB10 PSMB8 PSMB9 PSTPIP1 PTAFR PTCRA PTGER4 PTGS1 PTK2B PTPN7 PTPRC PTPRCAP PTPRJ PVRIG PYCARD RAB30 RAC2 RANBP1 RAP2B RASGRP1 RASGRP2 RASGRP3 RASSF2 RASSF4 RBM26 RBMXL2 RC3H1 REG1B RFPL3 RGS19 RHOH RNASE2 RNASE6 RNF130 RPGRIP1 RPS14 RPS6KA6 RRH RTN1 RTP4 RUBCNL RUNX2 RUNX3 RXFP3 S1PR5 SAMHD1 SAMSN1 SASH3 SCN10A SCRG1 SEC14L5 SELL SELPLG SEMA4D SEMA6A SERPINB9 SERPING1 SEZ6L SH2B3 SH2D1A SH2D2A SH2D3C SH3BGRL3 SH3GL3 SHOX SIGLEC1 SIGLEC6 SIGLEC9 SIKE1 SIRPA SIRPG SIT1 SIX6 SLA SLAMF1 SLAMF8 SLC11A1 SLC13A4 SLC15A3 SLC17A1 SLC1A3 SLC22A14 SLC24A2 SLC26A1 SLC28A3 SLC2A6 SLC31A2 SLC45A2 SLC66A1 SLC6A12 SLC6A13 SLC6A7 SLC7A7 SLC9A3 SLCO2B1 SLIT1 SLN SMCP SMIM2 SNTB2 SNTG1 SNX10 SOX1 SOX15 SPAM1 SPI1 SPINT3 SPOCK2 SPTBN5 SPX SRGN SSTR3 ST8SIA2 STAB1 STAT1 STAT4 STK10 STX11 SULT1B1 SULT2A1 SYCP1 SYK SYN2 SYT13 TAF1 TAGLN3 TAP1 TAS2R1 TAS2R16 TAS2R4 TAS2R8 TAS2R9 TBX10 TBX6 TBXA2R TBXAS1 TCN2 TCP10L TCP11 TCTN2 TEX15 TEX28 TFEC TGFB1 TGFBI THEMIS2 TIAM1 TIAM2 TLR1 TLR2 TLR4 TLR7 TLR8 TM6SF1 TMEM140 TMEM40 TMPRSS11D TMPRSS15 TMPRSS5 TNFAIP2 TNFAIP3 TNFAIP8 TNFRSF1B TNFRSF9 TNFSF13 TNFSF18 TNNI1 TNR TNS3 TNXB TP53TG5 TP63 TRAF3IP3 TRAT1 TREM2 TRIM10 TRPM3 TRPV2 TRPV5 TSHB TSKS TSNAXIP1 TSSK1B TTPA TUB TUBB4A TYROBP UBASH3A UBE2L6 UBQLN3 UBQLN4 ULBP1 VAV1 VGF VIM VNN2 VSIG4 VWA7 WARS1 WAS WIPF1 WSCD2 YME1L1 ZAP70 ZBTB7A ZER1 ZFHX2 ZKSCAN8 ZNF197 ZNF236 ZNF280A ZNF507 ZYX

Column: Table_4.xlsx-Sheet1-Supplementary_Table_4_The_33_genes_from_the_cross-talk_of_the_macrophage_M2-associated_coagulation-associated_and_TAM_marker_genes
Caption: genes, and these genes were selected for the subsequent analyses ( Figure 2A ; **Supplementary Table S4**)  Click here for additional data file
Genes (33): APOC1 APOE ARRB2 AXL C1QA C1QB C3AR1 C5AR1 CD40 CTSB F13A1 FCER1G FCGR2A FYN IRF1 ITGAM ITGAX ITGB2 LCK LCP2 MMP9 OLR1 PECAM1 PLEK PRCP RAP2B RASGRP1 SERPING1 SH2B3 SYK TBXAS1 TLR4 VSIG4

Column: Table_1.xlsx-Sheet1-Supplementary_Table_1_The_list_of_the_coagulation-associated_genes
Caption: ( Table 1 ), and the names of those 535 genes are listed in **Supplementary Table S1**  Click here for additional data file
Genes (534): A2M ACOX2 ACTB ACTG1 ADAM9 ADAMTS13 ADAMTS18 ADCY1 ADCY2 ADCY3 ADCY4 ADCY5 ADCY6 ADCY7 ADCY8 ADCY9 ADORA2A ADRA2A ADRA2B ADRA2C ADTRP AK3 AKAP1 AKAP10 AKT1 AKT2 AKT3 ALOX12 ANG ANO6 ANXA1 ANXA5 ANXA8 AP3B1 APBB1IP APOA1 APOC1 APOC2 APOC3 APOE APOH ARF4 ARHGAP35 ARHGEF1 ARHGEF12 ARRB1 ARRB2 AXL BDKRB1 BDKRB2 BLK BLOC1S3 BLOC1S4 BMP1 BTK C1GALT1C1 C1QA C1QB C1QBP C1QC C1QTNF1 C1R C1S C2 C3 C3AR1 C4A C4B C4BPA C4BPB C5 C5AR1 C6 C7 C8A C8B C8G C9 CAPN2 CAPN5 CAPZA1 CAPZA2 CAPZB CARMIL1 CASP9 CAV1 CBX5 CD177 CD34 CD36 CD40 CD40LG CD46 CD55 CD59 CD9 CDC42 CEACAM1 CELA2A CFB CFD CFH CFHR1 CFHR2 CFHR3 CFHR4 CFHR5 CFI CLEC1B CLIC1 CLU COL1A1 COL1A2 COL3A1 COMP CPB2 CPN1 CPQ CR1 CR1L CR2 CRIP2 CSRP1 CTSB CTSE CTSH CTSK CTSO CTSV CYP4F11 CYP4F2 DCT DGKA DGKB DGKD DGKE DGKG DGKH DGKI DGKK DGKQ DGKZ DMTN DOCK1 DOCK11 DOCK6 DOCK8 DOCK9 DPP4 DTNBP1 DUSP14 DUSP6 EDN1 EHD1 EHD2 EHD3 ENPP4 ENTPD1 ENTPD2 EPHB2 F10 F11 F11R F12 F13A1 F13B F2 F2R F2RL1 F2RL2 F2RL3 F3 F5 F7 F8 F9 FAP FBLN1 FBN1 FCER1G FCGR2A FERMT3 FGA FGB FGG FIBP FLNA FN1 FOXA2 FURIN FYN FZD6 GAS6 GATA1 GATA2 GATA3 GATA4 GATA5 GATA6 GDA GGCX GNA11 GNA12 GNA13 GNA14 GNA15 GNAI1 GNAI2 GNAI3 GNAQ GNAS GNB1 GNB2 GNG12 GNG2 GP1BA GP1BB GP5 GP6 GP9 GSN GUCY1A1 GUCY1A2 GUCY1B1 H3-3A H3-3B H3C1 H3C10 H3C11 H3C12 H3C13 H3C14 H3C15 H3C2 H3C3 H3C4 H3C6 H3C7 H3C8 HBB HBD HBE1 HBG1 HBG2 HDAC1 HDAC2 HGFAC HMG20B HMGCS2 HNF4A HPN HPS4 HPS5 HPS6 HPSE HRG HS3ST5 HSPB1 HTRA1 IFNA1 IFNA10 IFNA13 IFNA14 IFNA16 IFNA17 IFNA2 IFNA21 IFNA4 IFNA5 IFNA6 IFNA7 IFNA8 IFNB1 IL6 ILK IRF1 IRF2 ISCU ITGA2 ITGA2B ITGAM ITGAX ITGB1 ITGB2 ITGB3 ITIH1 ITPK1 ITPR1 ITPR2 ITPR3 JAK2 JMJD1C JMJD7-PLA2G4B KDM1A KLF7 KLK8 KLKB1 KNG1 KRT1 LAMP2 LCK LCP2 LEFTY2 LGMN LMAN1 LNPK LRP1 LTA4H LYN MAFF MAFG MAFK MAPK1 MAPK11 MAPK12 MAPK13 MAPK14 MAPK3 MASP1 MASP2 MBL2 MEP1A MERTK METAP1 MFN2 MICAL1 MMP1 MMP10 MMP11 MMP14 MMP15 MMP2 MMP3 MMP7 MMP8 MMP9 MMRN1 MPIG6B MPL MSRB2 MST1 MYH9 MYL12A MYL12B MYL9 MYLK MYLK2 MYLK3 MYLK4 NFE2 NFE2L2 NOS3 OLR1 ORAI1 P2RX1 P2RX2 P2RX3 P2RX4 P2RX5 P2RX6 P2RX7 P2RY1 P2RY12 PABPC4 PAFAH2 PDGFA PDGFB PDGFRA PDPK1 PDPN PEAR1 PECAM1 PEF1 PF4 PF4V1 PHF21A PIK3CA PIK3CB PIK3CD PIK3CG PIK3R1 PIK3R2 PIK3R3 PIK3R5 PIK3R6 PLA2G4A PLA2G4B PLA2G4C PLA2G4D PLA2G4E PLA2G4F PLAT PLAU PLAUR PLCB1 PLCB2 PLCB3 PLCB4 PLCG2 PLEK PLG PLSCR1 PPIA PPP1CA PPP1CB PPP1CC PPP1R12A PRCP PRDX2 PREP PRKACA PRKACB PRKACG PRKAR1A PRKAR1B PRKAR2A PRKAR2B PRKCA PRKCB PRKCD PRKCE PRKCG PRKCH PRKCI PRKCQ PRKCZ PRKG1 PRKG2 PROC PROCR PROS1 PROZ PRSS23 PRSS56 PRTN3 PSEN1 PTGIR PTGS1 PTPN11 PTPN6 RAB27A RAB5A RABIF RAC1 RAD51B RAD51C RAF1 RAP1A RAP1B RAP2B RAPGEF3 RASGRP1 RASGRP2 RBSN RCOR1 RGN RHOA ROCK1 ROCK2 S100A1 S100A13 SAA1 SCUBE1 SELP SEMG1 SEMG2 SERPINA1 SERPINA10 SERPINA5 SERPINB2 SERPINC1 SERPIND1 SERPINE1 SERPINE2 SERPINF2 SERPING1 SH2B1 SH2B2 SH2B3 SHH SIRT2 SLC4A1 SLC7A11 SNAP23 SPARC SRC SRF ST3GAL4 STIM1 STXBP1 STXBP3 SYK TBXA2R TBXAS1 TEC TF TFPI TFPI2 THBD THBS1 TIMP1 TIMP3 TLN1 TLN2 TLR4 TMPRSS6 TREML1 TRPC3 TRPC6 TRPC7 TSPAN32 TSPAN8 TXK TYRO3 UBASH3B USF1 USP11 VAMP8 VASP VAV1 VAV2 VAV3 VCL VKORC1 VPS45 VSIG4 VTN VWF WAS WDR1 WNT3A YWHAZ ZFPM1 ZFPM2

Column: Table_3.xlsx-Sheet1-Supplementary_Table_3_The_TAM-associated_genes; Table_3.xlsx-Sheet1-Unnamed_7
Caption: . The 1,815 differentially expressed genes in TAM were considered the TAM-associated genes ( **Supplementary Table S3**)  Click here for additional data file
Genes (1793): ABCA1 ABCG1 ABHD12 ABHD5 ABI3 ABL2 ABLIM1 ABT1 ACAP1 ACE ACER3 ACO1 ACOT13 ACOT7 ACP2 ACP5 ACSL1 ACTB ACTN1 ACTR2 ACTR3 ADA2 ADAM10 ADAM17 ADAM9 ADAMDEC1 ADAMTSL4 ADAP2 ADD3 ADGRF5 ADGRG1 ADIRF ADISSP ADM ADORA3 ADPGK AGO2 AGR2 AGR3 AGRN AGRP AIF1 AK1 AKAP13 AKIRIN1 AKNA AKR1A1 AKR1B1 ALAS1 ALCAM ALDH1A1 ALDH2 ALDOA ALOX5 ALOX5AP AMDHD2 ANAPC16 ANAPC5 ANKRD36C ANPEP ANXA2 ANXA5 ANXA6 AOPEP AP1B1 AP1S2 AP2A2 AP2M1 AP2S1 AP3S1 APIP APLP2 APOBEC3C APOBEC3G APOBR APOC1 APOE APOL4 APRT AQP1 AQP3 AQP9 ARAP1 AREG ARGLU1 ARHGAP18 ARHGAP45 ARHGAP9 ARHGEF1 ARID4B ARID5B ARL6IP1 ARL8A ARL8B ARPC1B ARPC2 ARPC3 ARPC4 ARPC5 ARPC5L ARRB2 ARRDC4 ASAH1 ASGR1 ASH1L ASS1 ATF4 ATF5 ATG2A ATG3 ATOX1 ATP1B1 ATP1B3 ATP2C1 ATP5F1C ATP5F1E ATP5MC3 ATP5ME ATP5MF ATP5MJ ATP5PB ATP5PD ATP6AP1 ATP6AP2 ATP6V0B ATP6V0D1 ATP6V0D2 ATP6V0E1 ATP6V1A ATP6V1B2 ATP6V1C1 ATP6V1D ATP6V1E1 ATP6V1F ATP6V1H ATRX ATXN7 AUTS2 AVPI1 AXL AZI2 B3GNT5 BAD BASP1 BAX BBX BCAM BCAP31 BCAS2 BCAS4 BCAT1 BCKDK BCL2A1 BCL7B BDP1 BEX4 BHLHE41 BIN1 BIN2 BIRC3 BLOC1S1 BLOC1S2 BLOC1S4 BLVRA BLVRB BMP2K BNIP3L BRD2 BRI3 BSG BST1 BST2 BTF3 BTG1 BTG2 BTG3 BUD23 C11orf96 C12orf57 C12orf75 C16orf89 C19orf33 C1QA C1QB C1QC C1R C1S C1orf116 C1orf162 C1orf54 C2 C3 C3AR1 C4BPA C5AR1 C6orf62 C9orf78 CALD1 CALHM6 CALM1 CALM3 CALR CAMK1 CAMLG CANX CAP1 CAPG CAPN2 CAPNS1 CAPS CAPZA1 CAPZA2 CARD16 CARHSP1 CASP1 CAT CAV1 CAV2 CAVIN1 CBX6 CCDC12 CCDC186 CCDC57 CCDC69 CCDC88A CCDC88C CCL13 CCL18 CCL2 CCL20 CCL23 CCL3 CCL3L3 CCL4 CCL4L2 CCL5 CCL8 CCN1 CCND1 CCND2 CCND3 CCNG1 CCNH CCNI CCNL2 CCR1 CCR7 CCRL2 CCSER2 CCT3 CD14 CD163 CD164 CD180 CD2 CD24 CD247 CD27 CD300A CD300LF CD302 CD320 CD33 CD36 CD3D CD3E CD3G CD4 CD40 CD44 CD48 CD52 CD53 CD55 CD58 CD59 CD6 CD63 CD68 CD69 CD7 CD74 CD79A CD79B CD81 CD83 CD84 CD86 CD8A CD9 CD93 CD96 CDC42 CDC42EP3 CDC42SE2 CDH1 CDK2AP2 CDKN1B CDKN2A CEACAM6 CEBPA CEBPB CEMIP2 CEP170 CES1 CFAP20 CFD CFL1 CHCHD10 CHD2 CHMP5 CHST12 CIAO2A CIRBP CISD2 CITED2 CKB CKS2 CLDN3 CLDN4 CLDN7 CLDND1 CLEC12A CLEC2D CLEC4A CLEC5A CLEC7A CLIC1 CLIC3 CLIC4 CLIC6 CLK1 CLTA CLTC CLU CMC1 CMKLR1 CMPK1 CMTM6 CMTM8 CNDP2 CNN2 CNN3 CNOT6L CNPY2 CNPY3 COL1A1 COLEC12 COLGALT1 COMMD6 COMMD9 COMT COMTD1 COQ2 CORO1A CORO1C COTL1 COX5B COX7B COX7C COX8A CP CPEB4 CPM CPNE1 CPPED1 CPVL CRABP2 CRACR2B CRB3 CREBL2 CREG1 CREM CRIP2 CRTAP CSF1R CSF2RA CSF2RB CST3 CST6 CST7 CSTA CSTB CTBS CTSA CTSB CTSC CTSD CTSE CTSH CTSL CTSS CTSW CTSZ CTTN CUTA CWC25 CXCL10 CXCL14 CXCL16 CXCL17 CXCL2 CXCL3 CXCL8 CXCL9 CXCR3 CXCR4 CYB5A CYBA CYBB CYFIP1 CYFIP2 CYP27A1 CYRIA CYRIB CYTIP DAB2 DAPK1 DBI DCBLD2 DDAH2 DDIT4 DDR1 DDX24 DDX5 DDX6 DECR1 DEFB1 DHCR24 DHPS DHRS3 DLC1 DMKN DMXL2 DNAJB9 DNAJC19 DNAJC5B DNASE2 DOCK2 DOK2 DOK3 DPEP2 DPH3 DPP7 DPYSL2 DRAM1 DRAM2 DSE DSG2 DSP DSTN DUSP1 DUSP2 DUSP3 DUSP4 DUSP5 DYNC2I2 DYNLL1 EBPL ECE1 EDF1 EEF1A1 EEF1B2 EEF1D EEF2 EEIG1 EFEMP1 EFHD2 EFNA1 EGFL7 EGR1 EGR2 EHBP1L1 EHD1 EI24 EID1 EIF1 EIF3D EIF3E EIF3F EIF3G EIF3H EIF3L EIF4A2 EIF4B EIF4E EIF4EBP1 EIF4H ELF1 ELF3 ELL2 ELOB ELOVL5 EMB EMILIN2 EMP2 EMP3 ENAH ENG ENPP2 EPB41L2 EPB41L3 EPC1 EPCAM EPS8 EPS8L2 EPSTI1 ERBB2 ERBB3 EREG ERG28 ERP44 ERRFI1 ETS1 ETS2 EZR F13A1 F3 FABP3 FABP4 FABP5 FAM107B FAM133B FAM177A1 FAM20C FAM3C FAU FBL FBP1 FBXO2 FBXO32 FCER1G FCGR1A FCGR2A FCGR2B FCGR3A FCGRT FCHO2 FCMR FDPS FDX1 FERMT3 FEZ2 FFAR4 FGD4 FGL2 FGR FHL2 FKBP11 FKBP15 FKBP1A FLVCR2 FMNL2 FN1 FNBP1 FNBP4 FNDC3B FNIP2 FOLR1 FOLR2 FOLR3 FOS FOXP1 FPR1 FPR3 FRMD4A FRMD4B FTH1 FTL FUCA1 FUCA2 FUOM FUS FXYD3 FYN G0S2 G3BP2 GAA GABPB1 GADD45A GADD45B GADD45G GAL3ST4 GAMT GASK1B GATM GBA1 GBP1 GCA GCHFR GDF15 GDI2 GEM GFUS GIPC1 GK GLA GLB1 GLCCI1 GLIPR1 GLIPR2 GLMP GLRX GLS GLUL GM2A GNA13 GNAI2 GNAQ GNB1 GNB4 GNB5 GNG2 GNG5 GNLY GNPDA1 GNS GOLM1 GPATCH8 GPBP1 GPCPD1 GPD1 GPNMB GPR137B GPR183 GPR34 GPRC5A GPX1 GPX4 GRAMD1A GRB2 GRINA GRN GSN GSTO1 GSTP1 GTF3C6 GUSB GZMA GZMB GZMH GZMK GZMM H1-10 H1-2 H2AC6 H2AJ H3-3B H4C3 HACD4 HAMP HAVCR2 HBEGF HCAR2 HCAR3 HCK HDAC1 HDAC7 HEBP2 HERPUD1 HES4 HEXA HEXB HEXIM1 HIF1A HINT1 HK2 HK3 HLA-DMA HLA-DMB HLA-DOA HLA-DPA1 HLA-DPB1 HLA-DQA1 HLA-DQA2 HLA-DQB1 HLA-DRA HLA-DRB1 HLA-DRB5 HLA-F HMGB1 HMGB2 HMGN1 HMOX1 HNMT HNRNPA0 HNRNPA1 HNRNPA2B1 HNRNPDL HNRNPF HNRNPH1 HNRNPH3 HNRNPK HOOK2 HOPX HPGD HPGDS HPSE HS3ST2 HSBP1 HSBP1L1 HSD17B14 HSD17B4 HSD3B7 HSP90AA1 HSP90B1 HSPA1A HSPA1B HSPB1 HSPG2 HVCN1 ICAM3 ICOS ID1 IDH1 IDI1 IDS IER3 IER5 IFI27 IFI27L2 IFI30 IFI35 IFI44 IFI44L IFI6 IFIT1 IFIT2 IFIT3 IFITM1 IFITM2 IFNGR1 IFNGR2 IFT57 IGF2R IGFBP2 IGFBP3 IGFBP4 IGFBP7 IGSF6 IK IKZF3 IL10 IL10RB IL13RA1 IL18 IL1B IL1RN IL27RA IL2RG IL32 IL3RA IL4I1 IL6 IL7R IMPDH2 INHBA INPP5D IP6K2 IQGAP1 IQGAP2 IRF1 IRF8 IRF9 ISG15 ISG20 ITGA3 ITGAE ITGAM ITGAX ITGB2 ITGB6 ITM2A ITM2B ITM2C ITPR2 JCHAIN JMJD6 JPT1 JUN JUNB JUP KCNAB2 KCNMA1 KCTD12 KDM2A KIAA0930 KIF22 KLF4 KLF5 KLF6 KLHDC2 KLHDC8B KLRB1 KMO KMT2A KMT2E KRR1 KRT10 KRT18 KRT19 KRT7 KRT8 KRTCAP3 KYNU LACTB LAIR1 LAMB3 LAMP1 LAMP2 LAMTOR1 LAMTOR2 LAMTOR4 LAP3 LAPTM4B LAPTM5 LAT LAT2 LBH LCK LCN2 LCP1 LCP2 LDHB LDLRAD4 LEPROT LGALS1 LGALS3 LGALS3BP LGALS9 LGMN LHFPL2 LILRB1 LILRB2 LILRB3 LILRB4 LILRB5 LIMCH1 LIMD2 LIMS1 LIPA LITAF LLGL2 LMNA LMO3 LMO7 LPAR6 LPCAT1 LPCAT2 LPIN1 LPL LPXN LRATD2 LRBA LRP1 LRPAP1 LRRC25 LRRFIP1 LSM14A LSM6 LSM7 LSR LST1 LTA4H LTB LTBP4 LUC7L3 LY6D LY6E LY86 LY96 LYN LYSET LYZ M6PR MACROH2A1 MAF MAFB MAGED2 MAL2 MALL MAN1A1 MANBA MAP1B MAP1LC3A MAP1LC3B MAP3K8 MARCKS MARCKSL1 MARCO MAST4 MBD2 MBIP MCEMP1 MCOLN1 MDH1 MDK MDM4 ME2 MEAF6 MED10 MED30 MERTK MESP1 MET METRN METRNL METTL26 METTL9 MFGE8 MFSD1 MFSD12 MGAT1 MGAT4A MGP MGST1 MGST2 MGST3 MICOS10 MITF MKNK1 MKNK2 MLLT6 MMD MMP14 MMP19 MMP2 MMP7 MMP9 MNDA MOB1A MOB3B MOB4 MPC1 MPEG1 MPG MPHOSPH6 MPHOSPH8 MPP1 MRAS MRC1 MRPL14 MRPL33 MRPS6 MS4A4A MS4A6A MS4A7 MSI2 MSR1 MT-CO1 MT-CYB MT-ND3 MT-ND5 MT1E MTPN MTUS1 MUC1 MUC4 MX1 MXD1 MYADM MYC MYD88 MYDGF MYL6 MYL9 MYO5A MYO6 MYO9B MZT2A MZT2B N4BP2L2 NAA20 NABP1 NACA NAGA NAGK NAIP NAMPT NANS NAP1L1 NAP1L4 NAPSA NARF NASP NBEAL1 NBL1 NCEH1 NCF2 NCF4 NCKAP1 NCKAP1L NCOA4 NCOA7 NCOR2 NDFIP2 NDRG1 NDUFAF8 NDUFB1 NDUFB2 NDUFB5 NECAP2 NEDD4L NEDD9 NEK6 NELFCD NENF NET1 NFATC3 NFIB NFKB2 NFKBIA NHERF1 NHERF2 NHP2 NHSL3 NICOL1 NINJ1 NKG7 NKTR NKX2-1 NME3 NME4 NOP10 NOP53 NOP58 NOSIP NPC1 NPC2 NPDC1 NPL NPM1 NPTN NQO1 NQO2 NR1H3 NR2F2 NR2F6 NRP1 NRP2 NSD3 NSMCE3 NTAN1 NTHL1 NUCB1 NUCLEOLIN NUDT4 NUP214 NUPR1 NXT1 OAS1 OAS2 OAZ1 OCIAD2 OCLN ODC1 ODF2L OFD1 OGA OGFRL1 OLR1 OPN3 OPTN ORMDL3 OS9 OSBPL1A OSCAR OSM OST4 OSTF1 OSTM1 OTOA OTUD1 P2RX4 P4HA1 PABPC1 PABPC4 PAFAH1B3 PAPSS1 PARP1 PARP12 PARVB PARVG PAWR PAXX PBX1 PBXIP1 PCBP1 PCNP PCOLCE2 PCSK7 PDAP1 PDCD4 PDCD6IP PDE4C PDE4D PDE4DIP PDE7A PDLIM2 PDLIM4 PDLIM7 PDXK PDZK1IP1 PEA15 PECAM1 PEPD PERP PFKL PFN1 PGD PGK1 PGM2L1 PHACTR1 PHF1 PHF14 PHF20 PHLDA2 PICALM PIGR PIK3AP1 PIK3IP1 PIK3R1 PILRA PIM2 PIM3 PKIG PKM PKP3 PLA2G15 PLA2G7 PLAAT4 PLAU PLAUR PLBD1 PLBD2 PLD3 PLEK PLEKHB2 PLEKHO1 PLEKHO2 PLIN2 PLIN3 PLP2 PLPP2 PLS3 PLSCR1 PLTP PLXDC2 PLXNC1 PLXND1 PMAIP1 PMEPA1 PMF1 PMP22 PNISR PNN PNPLA6 POLR2B POLR2C POLR2J3 POMP PON2 PPA1 PPARG PPDPF PPIF PPM1G PPP1R14B PPP1R15B PPP1R35 PPP2R5C PPT1 PRAF2 PRCP PRDX1 PRDX2 PRDX3 PRDX5 PRF1 PRKCH PRKX PRMT1 PRNP PRR13 PRR15L PRRC2C PRSS22 PRSS23 PRSS8 PSAP PSIP1 PSMA7 PSMB9 PSME1 PSME2 PTAFR PTMA PTMS PTP4A1 PTP4A3 PTPMT1 PTPN12 PTPN22 PTPN4 PTPN6 PTPN7 PTPRC PTPRF PTPRO PTTG1 PYCARD PYCR1 PYGL QKI RAB10 RAB11FIP1 RAB13 RAB1A RAB20 RAB25 RAB27A RAB27B RAB31 RAB32 RAB42 RAB5C RAB7A RABAC1 RAC1 RAC2 RACK1 RALA RALGAPA1 RAMP1 RAP1A RAP2A RAP2B RARRES1 RASAL3 RASGEF1B RASGRP1 RASGRP3 RASSF4 RASSF5 RASSF7 RB1 RBCK1 RBM38 RBM39 RBM4 RBM47 RBM8A RBMX RBP1 RBP4 RBPJ RBPMS RBX1 RCAN3 RCN1 RCN2 REEP5 REL RENBP RETN RGS1 RGS10 RGS16 RGS19 RHOA RHOB RHOC RHOD RHOF RHOG RHOH RHOQ RIC3 RICTOR RIN2 RIPOR2 RMDN3 RNASE1 RNASE2 RNASE6 RNASET2 RNF13 RNF130 RNF135 RNF144B RNF145 RNF149 RNF181 RNF19A RNH1 RNPEP RNPS1 RORA RPL10 RPL10A RPL11 RPL12 RPL13 RPL13A RPL14 RPL15 RPL17 RPL18 RPL18A RPL19 RPL21 RPL22 RPL23 RPL23A RPL24 RPL26 RPL27 RPL27A RPL28 RPL29 RPL3 RPL30 RPL31 RPL32 RPL34 RPL35 RPL35A RPL36 RPL36A RPL36AL RPL37 RPL37A RPL38 RPL39 RPL4 RPL41 RPL5 RPL6 RPL7 RPL7A RPL8 RPL9 RPLP0 RPLP1 RPLP2 RPN2 RPS10 RPS11 RPS12 RPS13 RPS14 RPS15 RPS15A RPS16 RPS17 RPS18 RPS19 RPS2 RPS20 RPS21 RPS23 RPS24 RPS25 RPS26 RPS27 RPS27A RPS27L RPS28 RPS29 RPS3 RPS3A RPS4X RPS4Y1 RPS5 RPS6 RPS7 RPS8 RPS9 RPSA RRAD RRAGD RRAS2 RSBN1 RSBN1L RSF1 RSL1D1 RSL24D1 RSRC2 RSRP1 RSU1 RTN3 RTN4 RUNX1 RUNX3 S100A10 S100A11 S100A13 S100A14 S100A16 S100A2 S100A4 S100A8 S100A9 S100P SACK1A SAFB2 SAMD9L SAMHD1 SARAF SAT1 SBDS SCARB1 SCARB2 SCCPDH SCD SCGB1A1 SCGB3A1 SCGB3A2 SCIMP SCNN1A SCO2 SCP2 SCPEP1 SDC1 SDC2 SDC3 SDC4 SDCBP SDHB SDHD SDS SDSL SEC11A SELENBP1 SELENOK SELENOM SELENOP SELL SELPLG SERF2 SERINC1 SERPINA1 SERPINB6 SERPING1 SERPINH1 SET SF1 SF3B2 SFN SFT2D1 SFTA2 SFTPA1 SFTPA2 SFTPB SFTPC SFTPD SFXN1 SGK1 SH2B3 SH3BGRL SH3BGRL3 SH3GLB1 SH3KBP1 SH3YL1 SHTN1 SIAH2 SIGIRR SIGLEC1 SIGLEC7 SIGLEC9 SINHCAF SIRAL2 SIRPA SIT1 SKAP1 SKAP2 SKP1 SLAMF8 SLAMF9 SLC11A1 SLC15A3 SLC16A10 SLC16A3 SLC1A3 SLC22A31 SLC25A19 SLC25A24 SLC25A4 SLC25A6 SLC29A1 SLC29A3 SLC2A4RG SLC31A1 SLC31A2 SLC34A2 SLC35F6 SLC38A1 SLC38A6 SLC40A1 SLC43A2 SLC43A3 SLC49A3 SLC5A3 SLC7A5 SLC7A7 SLC7A8 SLC8A1 SLCO2B1 SLFN11 SLFN5 SLPI SMAD3 SMAGP SMC4 SMCHD1 SMCO4 SMIM14 SMIM22 SMIM30 SMPDL3A SMS SNCA SNRNP200 SNRPA1 SNRPB SNRPD2 SNRPN SNU13 SNX10 SNX2 SNX24 SNX3 SNX6 SOAT1 SOCS1 SOD1 SOD2 SOD3 SON SORT1 SOX4 SPARC SPCS3 SPG21 SPI1 SPINT1 SPINT2 SPNS1 SPOCK2 SPP1 SPPL2A SPRED1 SPSB3 SPTBN1 SQOR SRGN SRRM1 SRSF10 SRSF2 SRSF5 SRSF6 SRSF7 SRSF8 SSR1 SSR2 SSR3 SSR4 ST3GAL6 STAB1 STAC3 STARD10 STAT1 STAT3 STAT4 STEAP4 STK17A STK17B STK4 STX11 STX12 STX4 STX7 STXBP2 SUB1 SUCNR1 SUMO3 SUN1 SUN2 SUSD3 SVIP SYF2 SYK SYNE1 SYNE2 SYNGR2 SYTL1 SYTL3 TACSTD2 TAF1D TAF7 TAGLN TALDO1 TBC1D10C TBCC TBXAS1 TC2N TCEA1 TCEA3 TCF7 TCF7L2 TCIM TCIRG1 TCN2 TDP2 TENT5C TERF2IP TES TESC TFEC TFPI TFPT TFRC TGFBI TGFBR1 TGM2 TGOLN2 THBD THEMIS2 TIGIT TIMM17B TIMM8B TIMP1 TIMP2 TIMP3 TIPE2 TJP1 TKT TLE5 TLR2 TLR4 TM4SF1 TM6SF1 TMA7 TMBIM1 TMBIM6 TMC5 TMED10 TMED5 TMEM107 TMEM125 TMEM14A TMEM167A TMEM176A TMEM176B TMEM219 TMEM37 TMEM51 TMEM54 TMEM70 TMEM87A TMEM98 TMIGD3 TMSB10 TMSB4X TNF TNFAIP2 TNFRSF12A TNFRSF18 TNFRSF1A TNFSF10 TNFSF12 TNFSF13B TNIP1 TNNC2 TNNI2 TNRC6B TNS3 TOB1 TOMM20 TOMM7 TPD52 TPM1 TPM3 TPM4 TPP1 TPR TPSB2 TRA2A TRAF3IP3 TRAF4 TREM1 TREM2 TRIM2 TRIM56 TRIR TRMT112 TRPV2 TSC22D1 TSC22D3 TSC22D4 TSEN54 TSPAN1 TSPAN13 TSPAN4 TSPAN5 TSPO TSPYL2 TSTD1 TTC19 TTC39C TTYH3 TUBA1A TUBA1B TUBA1C TUBA4A TUBB TUBB6 TWF2 TXN TXNIP TYMP TYROBP UBB UBC UBE2D1 UBE2D2 UBE2E2 UBE2F UBE2H UBE2L6 UBE2S UBXN1 UCP2 UGDH UNC93B1 UPP1 UQCRC1 USF2 UXT VAMP2 VAMP3 VAMP5 VAMP8 VASP VAT1 VCAN VDAC1 VEGFB VIM VKORC1 VMA21 VMO1 VPS29 VPS37B VPS51 VSIG4 VSTM2L VTI1B VWA5A WARS1 WASHC4 WDR33 WDR74 WEE1 WFDC2 WIPF2 XAF1 XBP1 YBX1 YIF1B YPEL3 YPEL5 YTHDC1 YWHAH YWHAQ YWHAZ ZBTB20 ZBTB35 ZC3HAV1 ZEB2 ZFAND1 ZFAND5 ZFHX3 ZFP36 ZFP36L2 ZFYVE16 ZMIZ1 ZNF331 ZNF385A ZNF394 ZNF706 ZNF791 ZYX
